Paper: PMC11417844
Gene lists read by software from the paper's tables and supplementary files (Rummagene). Names were converted to human gene symbols, whatever the organism studied; row order is not kept.

Column: neurolint-16-00069.nxml-Table_1-Chair_Samples
Genes (18): RPS19 FAU RPS24 RPS13 RPS27 RPS18 RPS16 RPS15 RPS21 RPS23 RPS17 RPS26 RPS25 PSMD1 RPS5 RPS28 RPS29 RPS20
